Paper: PMC4074889
Gene lists read by software from the paper's tables and supplementary files (Rummagene). Names were converted to human gene symbols, whatever the organism studied; row order is not kept.

Column: main.nxml--Dye
Caption: permeating at 48 h (Q48, μg/cm2) and steady state flux (μg/cm2/h), are presented in **Table 2**  Effect of formulation variables on the permeation of nanoencapsulated Rh B (F1–F8) and FITC (F9–F12) across MN-treated full thickness porcine skin. Values are mean ± SD (n ⩾ 3)Rh BF2F3F4F5F6F7F8FITCF10F11F12
Genes (9): F7 F3 F11 F2 F12 ATP5PF F8 F10 F5
